Paper: PMC13376172
Source: Rummagene, which extracts columns of genes from supplementary tables. Genes are given as human symbols even where the study used another organism, and not in the table's order.

Column: 41467_2026_72539_MOESM4_ESM.xlsx-1_MR169_vs_dmso_non_transfected-Unnamed_2; 41467_2026_72539_MOESM4_ESM.xlsx-3_GFP_MR169_vs_pre-etjq1-Unnamed_2
Genes (542): A2M, A2ML1, ACACA, ACOT7, ACTC1, ACTN4, AHCY, AHNAK, AHSA1, AIMP2, ALDH18A1, ALDH9A1, ALDOA, ALYREF, ANXA1, ANXA2, ANXA4, ANXA5, ANXA7, APEH, APRT, ARF3, ARF4, ARG1, ARHGDIA, ASNS, ASPRV1, ATAD3A, ATP5F1A, ATP5F1B, ATP5F1C, AZGP1, BANF1, BLMH, BOLA2, BRIX1, C1QBP, C3, CALM3, CALML3, CALML5, CALR, CAND1, CANX, CAP1, CAPN1, CAPNS1, CAPZA2, CASP14, CAT, CBX3, CBX5, CCT2, CCT3, CCT4, CCT5, CCT6A, CCT7, CCT8, CD36, CDK1, CDSN, CENPV, CFL1, CHAF1A, CHTOP, CKB, CLINT1, CLTC, COL1A1, COPB1, COPG1, CPA4, CRYAB, CS, CSE1L, CSTA, CTBP2, CTPS1, CTSD, DARS1, DBT, DCD, DDAH2, DDOST, DDX17, DDX18, DDX21, DDX39B, DDX3X, DDX5, DHX15, DHX9, DKC1, DSC1, DSC2, DSC3, DSG1, DSP, DUSP14, DYNC1H1, DYNLT1, ECM1, EEF1A1, EEF1A2, EEF1B2, EEF1G, EEF2, EFTUD2, EIF2S3, EIF3A, EIF3B, EIF3CL, EIF3D, EIF3F, EIF3G, EIF3I, EIF3L, EIF4A1, EIF4A3, EIF4H, EIF5A, EIF6, ELAVL1, ENO1, EPPK1, ERH, ETFA, EZR, FABP5, FARSA, FASN, FAU, FBL, FGA, FGB, FGG, FHL1, FHL2, FHL3, FKBP4, FLG, FLG2, FLNA, FLNB, FN1, FSCN1, FUS, GANAB, GAPDH, GAR1, GARS1, GART, GBA1, GDI2, GGH, GLO1, GLRX, GM2A, GPI, GSDMA, GSN, GSTP1, GTPBP4, H2AC18, H2AX, H2AZ1, H2BC12, H3-3A, H4C1, HACD3, HADHB, HAL, HARS1, HBB, HMG20A, HMGA1, HMGA2, HMGN1, HMGN2, HNRNPA0, HNRNPA1, HNRNPA2B1, HNRNPA3, HNRNPAB, HNRNPC, HNRNPDL, HNRNPF, HNRNPH1, HNRNPH3, HNRNPK, HNRNPL, HNRNPM, HNRNPR, HNRNPU, HNRNPUL1, HP, HRNR, HSD17B10, HSD17B12, HSP90AA1, HSP90AB1, HSP90B1, HSPA1B, HSPA2, HSPA5, HSPA8, HSPA9, HSPB1, HSPD1, IDE, IDH3A, IDH3B, IGF2BP1, IGF2BP3, IL36G, ILF2, ILF3, IMPA2, IMPDH2, IRS4, IVL, JAGN1, JUP, KLK7, KPNA2, KPNB1, KRI1, LAMP1, LDHA, LDHB, LGALS3, LGALS7, LGALSL, LMNA, LMNB1, LRPPRC, LTF, LYPLA1, LYZ, MACROH2A1, MACROH2A2, MATR3, MCCC1, MCCC2, MCM2, MCM5, MCM6, MCM7, MDH2, MLF2, MRE11, MT-CO2, MTHFD1, MYBBP1A, MYH1, MYH10, MYH9, MYL1, MYL12B, MYL6, NACA, NAGK, NAMPT, NAP1L1, NCBP2AS2, NCCRP1, NDUFA9, NEU2, NHP2, NOL11, NOLC1, NONO, NOP2, NOP56, NOP58, NPEPPS, NPM1, NSA2, NSDHL, NUCLEOLIN, OAT, P4HB, PA2G4, PABPC1, PABPC4, PARK7, PARP1, PC, PCBP1, PCBP2, PCCA, PCCB, PCNA, PDIA3, PDIA4, PDIA6, PEBP1, PES1, PFKL, PFN1, PGAM1, PGK1, PGM2, PHB1, PHB2, PHGDH, PHIP, PIP, PITHD1, PKM, PKP1, PKP3, PLBD1, PLEC, PNN, PNP, POF1B, PPIA, PPIB, PPIL1, PPL, PPP1CA, PRDX1, PRDX2, PRDX5, PRDX6, PRKDC, PRMT1, PRPF8, PRPS1, PSIP1, PSMA1, PSMA2, PSMA3, PSMA4, PSMA5, PSMA6, PSMA7, PSMB1, PSMB4, PSMB5, PSMB6, PSMC4, PSMC5, PSMD14, PSMD3, PTBP1, PTGES3, PYGL, RAB11B, RAB14, RAB1A, RAB5C, RAB7A, RACK1, RALY, RAN, RANBP1, RAP1B, RARS1, RBBP4, RBM12B, RBM14, RBMX, RPA1, RPL10, RPL10A, RPL11, RPL12, RPL13, RPL13A, RPL14, RPL15, RPL17, RPL18, RPL18A, RPL19, RPL21, RPL22, RPL23, RPL23A, RPL24, RPL26, RPL27, RPL27A, RPL28, RPL3, RPL30, RPL31, RPL32, RPL34, RPL35, RPL35A, RPL36, RPL36A, RPL37, RPL38, RPL4, RPL5, RPL6, RPL7, RPL7A, RPL7L1, RPL8, RPL9, RPLP0, RPLP2, RPN1, RPN2, RPS10, RPS11, RPS13, RPS14, RPS15A, RPS16, RPS18, RPS19, RPS2, RPS23, RPS24, RPS25, RPS26, RPS27A, RPS3, RPS3A, RPS4X, RPS5, RPS6, RPS7, RPS8, RPS9, RPSA, RSL1D1, RTCB, S100A11, S100A14, S100A7, S100A8, S100A9, SAFB2, SAP18, SBSN, SERPINA1, SERPINA12, SERPINB12, SERPINB13, SERPINB2, SERPINB3, SERPINB5, SERPINB7, SERPINB8, SERPINH1, SFN, SFPQ, SFXN1, SHMT2, SLC25A11, SLC25A3, SLC25A5, SLC25A6, SMARCA5, SNRNP200, SNRPB, SNRPD1, SNRPD3, SNU13, SNX3, SPCS3, SRSF1, SSB, SSBP1, SSR4, SSRP1, SULT1A1, SULT2B1, SUMO2, SUPT16H, SURF6, SYNCRIP, TAGLN2, TALDO1, TARDBP, TARS1, TBCB, TCP1, TECR, TF, TGM1, TGM3, TGM5, TKT, TMED10, TMEM263, TMEM33, TOLLIP, TOP1, TOP2A, TOP2B, TP53, TPI1, TPM3, TPP1, TRAP1, TRIM28, TTR, TUBA1B, TUBA4A, TUBB, TUBB6, TUBG1, TUFM, TXN, TYMP, TYMS, U2AF1, UBA1, UCHL1, UQCRC2, UTP4, VARS1, VCL, VCP, VDAC1, VDAC2, VDAC3, VIM, WARS1, WDR43, WDR75, XPO1, XRCC5, XRCC6, YARS1, YBX1, YBX3, YOD1, YWHAE, YWHAG, YWHAZ, ZNF326, ZYX

Column: 41467_2026_72539_MOESM4_ESM.xlsx-2_GFP_Biotin_vs_GFP_DMSO-Unnamed_2
Genes (541): A2M, A2ML1, ACACA, ACOT7, ACTC1, ACTN4, AHCY, AHNAK, AHSA1, AIMP2, ALDH18A1, ALDH9A1, ALDOA, ALYREF, ANXA1, ANXA2, ANXA4, ANXA5, ANXA7, APEH, APRT, ARF3, ARF4, ARG1, ARHGDIA, ASNS, ASPRV1, ATAD3A, ATP5F1A, ATP5F1B, ATP5F1C, AZGP1, BANF1, BLMH, BOLA2, BRIX1, C1QBP, C3, CALM3, CALML3, CALML5, CALR, CAND1, CANX, CAP1, CAPN1, CAPNS1, CAPZA2, CASP14, CAT, CBX3, CBX5, CCT2, CCT3, CCT4, CCT5, CCT6A, CCT7, CCT8, CD36, CDK1, CDSN, CENPV, CFL1, CHAF1A, CHTOP, CKB, CLINT1, CLTC, COL1A1, COPB1, COPG1, CPA4, CRYAB, CS, CSE1L, CSTA, CTBP2, CTPS1, CTSD, DARS1, DBT, DCD, DDAH2, DDOST, DDX17, DDX18, DDX21, DDX39B, DDX3X, DDX5, DHX15, DHX9, DKC1, DSC1, DSC2, DSC3, DSG1, DSP, DUSP14, DYNC1H1, DYNLT1, ECM1, EEF1A1, EEF1A2, EEF1B2, EEF1G, EEF2, EFTUD2, EIF2S3, EIF3A, EIF3B, EIF3CL, EIF3D, EIF3F, EIF3G, EIF3I, EIF3L, EIF4A1, EIF4A3, EIF4H, EIF5A, EIF6, ELAVL1, ENO1, EPPK1, ERH, ETFA, EZR, FABP5, FARSA, FASN, FAU, FBL, FGA, FGB, FGG, FHL1, FHL2, FHL3, FKBP4, FLG, FLG2, FLNA, FLNB, FN1, FSCN1, FUS, GANAB, GAPDH, GAR1, GARS1, GART, GBA1, GDI2, GGH, GLO1, GLRX, GM2A, GPI, GSDMA, GSN, GSTP1, GTPBP4, H2AC18, H2AX, H2AZ1, H2BC12, H3-3A, H4C1, HACD3, HADHB, HAL, HARS1, HBB, HMG20A, HMGA1, HMGA2, HMGN1, HMGN2, HNRNPA0, HNRNPA1, HNRNPA2B1, HNRNPA3, HNRNPAB, HNRNPC, HNRNPDL, HNRNPF, HNRNPH1, HNRNPH3, HNRNPK, HNRNPL, HNRNPM, HNRNPR, HNRNPU, HNRNPUL1, HP, HRNR, HSD17B10, HSD17B12, HSP90AA1, HSP90AB1, HSP90B1, HSPA1B, HSPA2, HSPA5, HSPA8, HSPA9, HSPB1, HSPD1, IDE, IDH3A, IDH3B, IGF2BP1, IGF2BP3, IL36G, ILF2, ILF3, IMPA2, IMPDH2, IRS4, IVL, JAGN1, JUP, KLK7, KPNA2, KPNB1, KRI1, LAMP1, LDHA, LDHB, LGALS3, LGALS7, LGALSL, LMNA, LMNB1, LRPPRC, LTF, LYPLA1, LYZ, MACROH2A1, MACROH2A2, MATR3, MCCC1, MCCC2, MCM2, MCM5, MCM6, MCM7, MDH2, MLF2, MRE11, MT-CO2, MTHFD1, MYBBP1A, MYH1, MYH10, MYH9, MYL1, MYL12B, MYL6, NACA, NAGK, NAMPT, NAP1L1, NCBP2AS2, NCCRP1, NDUFA9, NEU2, NHP2, NOL11, NOLC1, NONO, NOP2, NOP56, NOP58, NPEPPS, NPM1, NSA2, NSDHL, NUCLEOLIN, OAT, P4HB, PA2G4, PABPC1, PABPC4, PARK7, PARP1, PC, PCBP1, PCBP2, PCCA, PCCB, PCNA, PDIA3, PDIA4, PDIA6, PEBP1, PES1, PFKL, PFN1, PGAM1, PGK1, PGM2, PHB1, PHB2, PHGDH, PHIP, PIP, PITHD1, PKM, PKP1, PKP3, PLBD1, PLEC, PNN, PNP, POF1B, PPIA, PPIB, PPIL1, PPL, PPP1CA, PRDX1, PRDX2, PRDX5, PRDX6, PRKDC, PRMT1, PRPF8, PRPS1, PSIP1, PSMA1, PSMA2, PSMA3, PSMA4, PSMA5, PSMA6, PSMA7, PSMB1, PSMB4, PSMB5, PSMB6, PSMC4, PSMC5, PSMD14, PSMD3, PTBP1, PTGES3, PYGL, RAB11B, RAB14, RAB1A, RAB5C, RAB7A, RACK1, RALY, RAN, RANBP1, RAP1B, RARS1, RBBP4, RBM12B, RBM14, RBMX, RPA1, RPL10, RPL10A, RPL11, RPL12, RPL13, RPL13A, RPL14, RPL15, RPL17, RPL18, RPL18A, RPL19, RPL21, RPL22, RPL23, RPL23A, RPL24, RPL26, RPL27, RPL27A, RPL28, RPL3, RPL30, RPL31, RPL32, RPL34, RPL35, RPL35A, RPL36, RPL36A, RPL37, RPL38, RPL4, RPL5, RPL6, RPL7, RPL7A, RPL7L1, RPL8, RPL9, RPLP0, RPLP2, RPN1, RPN2, RPS10, RPS11, RPS13, RPS14, RPS15A, RPS16, RPS19, RPS2, RPS23, RPS24, RPS25, RPS26, RPS27A, RPS3, RPS3A, RPS4X, RPS5, RPS6, RPS7, RPS8, RPS9, RPSA, RSL1D1, RTCB, S100A11, S100A14, S100A7, S100A8, S100A9, SAFB2, SAP18, SBSN, SERPINA1, SERPINA12, SERPINB12, SERPINB13, SERPINB2, SERPINB3, SERPINB5, SERPINB7, SERPINB8, SERPINH1, SFN, SFPQ, SFXN1, SHMT2, SLC25A11, SLC25A3, SLC25A5, SLC25A6, SMARCA5, SNRNP200, SNRPB, SNRPD1, SNRPD3, SNU13, SNX3, SPCS3, SRSF1, SSB, SSBP1, SSR4, SSRP1, SULT1A1, SULT2B1, SUMO2, SUPT16H, SURF6, SYNCRIP, TAGLN2, TALDO1, TARDBP, TARS1, TBCB, TCP1, TECR, TF, TGM1, TGM3, TGM5, TKT, TMED10, TMEM263, TMEM33, TOLLIP, TOP1, TOP2A, TOP2B, TP53, TPI1, TPM3, TPP1, TRAP1, TRIM28, TTR, TUBA1B, TUBA4A, TUBB, TUBB6, TUBG1, TUFM, TXN, TYMP, TYMS, U2AF1, UBA1, UCHL1, UQCRC2, UTP4, VARS1, VCL, VCP, VDAC1, VDAC2, VDAC3, VIM, WARS1, WDR43, WDR75, XPO1, XRCC5, XRCC6, YARS1, YBX1, YBX3, YOD1, YWHAE, YWHAG, YWHAZ, ZNF326, ZYX
